Paper: PMC8273427
Source: Rummagene, which extracts columns of genes from supplementary tables. Genes are given as human symbols even where the study used another organism, and not in the table's order.

Column: CTI2-10-e1309.nxml--Population
Genes (13): PTPRN, CD4, G6PC2, ICAM1, B3GAT1, CD14, CD36, GAD2, CD274, CD8A, CD2, KLRK1, NCAM1
